Source: Rummagene, which extracts columns of genes from supplementary tables. Genes are given as human symbols even where the study used another organism, and not in the table's order.

Genes (12): ANO5, CLCN1, COL4A3, COL6A3, FAT4, MEP1B, NOTCH3, SCN10A, SCN9A, TGFBR3, TNFRSF12A, VCAM1
Column: 12903_2025_6717_MOESM2_ESM.xlsx-Sheet1-Unnamed_1

Paper: PMC12369069
